Source: Rummagene, which extracts columns of genes from supplementary tables. Genes are given as human symbols even where the study used another organism, and not in the table's order.

Genes (1150): A4GALT AADAT AARS2 ABRA ACAD11 ACKR2 ACKR3 ACRV1 ACSM2B ACTBL2 ACTC1 ACTL6A ACTMAP ACTR3C ACVR1 ACVR1C ACVR2A ADAMTS1 ADAP1 ADAR ADCK5 ADCY2 ADCY5 ADCY9 ADD1 ADGRL3 ADH1B ADPRHL1 AGBL3 AGPAT5 AIF1L AIFM3 AKAIN1 AKAP1 AKAP8L AKR1A1 ALDH1B1 AMER1 AMIGO3 AMPD3 AMPH ANAPC11 ANKRD13B ANKRD13C ANKRD34B ANKRD35 ANKRD42 ANKS1A ANOS1 ANXA8 ANXA8L1 APOC4 AQP8 ARHGAP22 ARHGAP4 ARHGAP9 ARHGEF1 ARHGEF37 ARID2 ARIH2 ARL14EPL ARMC6 ARMCX4 ARPC1A ARSA ARSB ARSI ASAP1 ASB15 ASB8 ASCL4 ASIC1 ASTL ASTN1 ATE1 ATF7 ATG2B ATP1A2 ATP6V1B2 ATP6V1G3 AZGP1 B3GALT2 B3GALT5 B4GALT7 BAGE BAGE4 BCKDK BCL10 BCL2 BCORL1 BECN1 BIVM-ERCC5 BLCAP BLOC1S5 BLTP3B BMP15 BNIPL BORCS8-MEF2B BPNT2 BRCA1 BRICD5 BRMS1 BRSK2 BSCL2 BSPRY BTBD10 BTC C17orf78 C19orf44 C1QA C1QTNF9 C1QTNF9B C1orf74 C20orf141 C2orf76 C3orf22 C5orf52 C6orf141 C6orf47 C8A CA9 CABP7 CAMLG CAMP CAP2 CAVIN2 CBFA2T3 CBLB CBLL2 CCAR2 CCDC28B CCDC60 CCDC80 CCHCR1 CCL3 CCNO CCPG1 CD276 CD84 CDADC1 CDC14B CDC42 CDC42BPA CDH20 CDHR3 CDK5R2 CDKN1A CDY1 CDY1B CEACAM1 CELF6 CEP57 CFAP97D1 CHD8 CHN2 CHRFAM7A CHST8 CHSY3 CLCN3 CLDN12 CLDN19 CLDN6 CLDN7 CLEC18B CLEC2D CLEC9A CLIC4 CMC2 CNDP2 CNN2 CNOT7 CNST COL12A1 COL22A1 COL6A2 COL6A3 COPG2 CORO7-PAM16 COX7A1 CPEB4 CPLANE2 CPNE2 CPNE7 CPSF7 CPT1A CRB1 CREB3L4 CRISP3 CRTAP CRYGB CSN3 CSNK2A3 CSRNP1 CSRP2 CST1 CST2 CST5 CST9 CT47A1 CT47A10 CT47A11 CT47A12 CT47A2 CT47A3 CT47A4 CT47A5 CT47A6 CT47A7 CT47A8 CT47A9 CT47B1 CTCFL CTNNB1 CTPS2 CTRB2 CTSB CTSL CUL4B CXCL9 CXorf49B CYGB CYP4F11 CYP4F12 CYP51A1 CYTH4 DAPK1 DCAF12L1 DCAF8L2 DCP2 DCTD DDX11 DEAF1 DECR2 DEFA1 DEFB105A DEFB105B DEFB112 DEFB119 DGAT1 DGAT2 DHCR7 DHX32 DIP2B DIPK1A DKK4 DMWD DNAAF8 DNAH1 DNAH3 DNAH7 DNAJC18 DNAJC27 DNALI1 DNASE1L2 DNMT3L DOK2 DPH7 DSG1 DSN1 DUS2 DUSP2 E2F3 E2F8 EBF1 EBLN2 ECI2 EDNRB EEPD1 EFNA1 EGFR EGLN2 EIF4A1 ELANE ELFN2 ENPP1 ENPP5 EPHX3 EPS8 EPS8L1 ERAS ERG ERGIC1 ERICH1 ERMARD ERMN ETNK1 ETV4 EVC2 EVI5L EXD3 EXTL2 EXTL3 FADS1 FADS2 FAM107B FAM114A1 FAM156A FAM156B FAM170B FAM186B FAM193A FAM241B FAM25G FAM47E-STBD1 FAM76A FAM9C FARP1 FAS FAT1 FBXL19 FBXL4 FBXO21 FBXO38 FBXW2 FCGR1A FCRL1 FER1L6 FETUB FFAR2 FGF10 FGF20 FIZ1 FLT3 FLYWCH2 FPR1 FRAS1 FRG2 FZD1 GABRE GAGE1 GAGE10 GAGE12B GAGE12C GAGE12D GAGE12E GAGE12F GAGE12G GAGE12H GAGE12I GAGE12J GAGE13 GAGE2A GAGE2B GAGE2C GAGE2D GAGE2E GAGE5 GAGE6 GAGE7 GALNT13 GALNTL5 GALNTL6 GATA1 GCAT GGCX GHITM GIGYF1 GIMAP7 GJB1 GJB5 GKN1 GLOD5 GLRA3 GLRB GLRX GLS GLUD2 GNB2 GNRH2 GOLGA6L6 GOLM2 GOSR1 GP6 GPALPP1 GPATCH8 GPR139 GPR34 GPR50 GPR62 GREB1L GRIN3A GRM4 GSTM1 GSTZ1 GTF2H2 GUCD1 GYG1 GYPC GZMB H2AC16 H3C10 H3C13 H4C13 HACD2 HACL1 HAND2 HBB HBD HBEGF HDAC4 HDAC7 HDAC8 HECTD1 HEPACAM HEPACAM2 HIGD1B HMCES HNF4G HNRNPCL1 HNRNPD HRH4 HRNR HS6ST3 HSD11B2 HSFX1 HSFX2 HSFY1 HSFY2 HSPA1B HSPA6 HTATSF1 HUS1B ICAM2 IER3 IFIT2 IFNA2 IFNA5 IFT20 IFT27 IGFBPL1 IGFL1 IGFL2 IK IL13 IL18RAP IL20RB IL2RA IL2RG IL40 IL4I1 IMMP2L INCA1 INHBC INPP5D INPPL1 INS INSIG1 INSL5 INTS1 INTS13 IP6K3 IQCE IQCK IQGAP1 IRF3 ISL1 ISM2 ITGA7 ITGAD ITGAE ITGAX ITGB4 ITIH4 ITK ITPRIP IVL IZUMO2 JAML JMJD8 KASH5 KAZN KBTBD8 KCND1 KCND3 KCNH5 KCNJ3 KCNK15 KCNMB2 KCTD14 KCTD20 KDM2B KEAP1 KIAA1210 KIF9 KIRREL1 KL KLHL13 KLHL17 KLHL33 KLK6 KLK9 KLRF2 KMT2B KMT2E KPNA4 KRT2 KRT39 KRT76 KRTAP1-4 KRTAP21-1 KRTAP22-2 KRTAP27-1 KRTAP5-10 KRTAP5-2 KRTAP5-6 KRTAP7-1 L3HYPDH LAIR1 LBX2 LCE2D LCN10 LCN6 LDB3 LDHAL6A LEMD2 LGR5 LHFPL1 LHFPL7 LHPP LIG3 LILRA6 LIPF LMAN2 LMCD1 LMOD1 LMTK3 LNPK LNX1 LOC391322 LONRF1 LPCAT1 LPXN LRP11 LRP2 LRP6 LRRC25 LRRN2 LRRN3 LRRN4CL LRRTM2 LSMEM1 LY6K LY75 LYAR LYPD5 LYZL1 LZTFL1 M6PR MAB21L2 MAFG MAGEA12 MAGEB17 MAGEC1 MAGOHB MAN2A2 MAP3K1 MAP3K20 MAPK11 MAPKBP1 MATCAP2 MATN3 MCUB ME1 MED13 MED13L MED20 MEOX2 MFHAS1 MFSD8 MICALL1 MIEF2 MIMS1 MLEC MNT MOK MORN2 MOSMO MOV10L1 MPHOSPH6 MPP3 MPV17 MRGPRD MS4A8 MSANTD3 MSC MT1B MT1E MTAP MTCH1 MTG1 MTG2 MTMR8 MTSS1 MUC4 MVB12A MYBPC3 MYBPH MYCT1 MYEOV MYL12A MYL12B MYO15A MYO5B MYOG NAT9 NCOR2 NCR1 NDFIP2 NDUFA11 NDUFB11 NDUFS7 NECAP2 NEDD1 NEK7 NEURL1B NFIL3 NINJ2 NIPAL4 NIPSNAP1 NIPSNAP3A NKG7 NKX3-2 NLGN1 NLRP5 NOD1 NOMO1 NOMO2 NOMO3 NOS1 NPC1L1 NPY5R NR2E1 NR4A3 NRG1 NRP1 NRTN NTHL1 NUDT11 NUDT6 NUDT9 NUP62 OBP2A OCM ODAD1 ODAM OOEP OPN1MW OPN1MW2 OR1A2 OR1B1 OR1E1 OR2A7 OR2H1 OR2L8 OR2T1 OR4C12 OR4D1 OR4F16 OR4F17 OR4F21 OR4F29 OR4F3 OR4F5 OR4X1 OR51I1 OR52I1 OR56B4 OR5D16 OR5I1 OR5J2 OR5L2 OR5P3 OR8S1 OR9G4 ORC5 OSTC OVOL3 P2RX4 P2RY13 PABPC3 PAIP2B PALM3 PAMR1 PAN2 PANX2 PAPOLG PAPPA PCBP3 PCDH11X PCDH12 PCDHA1 PCDHA11 PCDHA12 PCDHA13 PCDHA4 PCDHA5 PCDHA6 PCDHA7 PCDHAC2 PCDHB9 PCDHGA11 PCDHGA9 PCSK5 PDE1C PDE6C PDE9A PDGFA PDGFRL PDILT PDK2 PDP2 PDZK1IP1 PEBP4 PER3 PGF PGK2 PHEX PHF11 PHF21A PHF23 PHLDB2 PHLPP1 PHLPP2 PHOX2A PIAS1 PIGS PIGX PIH1D2 PIK3CA PIK3CB PIM1 PITPNM1 PLCXD2 PLEKHA5 PLEKHG7 PLG PLIN3 PLP1 PLSCR3 PM20D2 PNMA3 PNMT POC1A POC1B-GALNT4 PODXL2 POLG POMT2 POU2F3 POU5F1 PPIAL4D PPP1R12C PPP1R15B PPP1R3C PPP1R9A PPP2R3A PPP5C PRAMEF10 PRAMEF15 PRAMEF17 PRAMEF20 PRAMEF9 PRB1 PRB2 PRB3 PRCC PRDM16 PRDX5 PREB PRKACA PRKACG PRKCI PRKD2 PRKG2 PRMT2IP PROB1 PROCR PRR14L PRR20A PRR5 PRRC2C PRRG3 PRX PRY PRY2 PSKH1 PSMB8 PTGDR2 PTPRK PTPRS PTPRU PWWP3B R3HDM2 RAB2B RAB30 RAB40A RAB41 RAB5A RABIF RAD51D RALYL RANBP6 RANGRF RARA RASA4 RASAL2 RBBP9 RBM23 RBM5 RBMXL2 RBMY1A1 RBMY1B RBMY1D RBMY1E RCBTB1 RCC1 REM1 RERGL RHBDF1 RHOBTB1 RIC1 RIOX2 RIPOR3 RIPPLY3 RNF148 RNF19B RNF2 RNF34 RP1 RPL26L1 RPP30 RPS17 RPS2 RPS6 RPS6KA4 RPS6KA6 RRAGB RSPH9 RTL4 RTL9 RTP1 RUMY2 RUNX2 S100A4 SAA2-SAA4 SACK1B SAGE1 SAMD14 SAMD3 SAMD4A SAMD8 SCAI SCAND3 SCG2 SCGB1A1 SCGB3A2 SCNN1B SDF4 SDHC SECISBP2L SELENON SEMA3A SEPTIN6 SESN1 SESTD1 SETD5 SEZ6L2 SF3B5 SFI1 SFMBT2 SFRP2 SFXN1 SFXN4 SFXN5 SGK2 SH2B3 SH2D7 SH3BP1 SH3GL2 SHH SIGLEC10 SIPA1L1 SIPA1L3 SIRT2 SIRT3 SIRT6 SKIC2 SKIDA1 SLC10A4 SLC12A4 SLC16A6 SLC17A1 SLC18A2 SLC20A1 SLC22A13 SLC22A4 SLC25A12 SLC25A18 SLC25A29 SLC25A36 SLC25A37 SLC25A39 SLC25A4 SLC25A42 SLC30A3 SLC36A4 SLC38A10 SLC44A1 SLC44A2 SLC47A2 SLC4A1 SLC4A9 SLC5A9 SLC6A5 SLITRK2 SLX9 SMAD1 SMAD3 SMAD6 SMAD9 SMIM21 SMPD4 SMUG1 SNCB SNX13 SNX17 SNX19 SNX3 SOCS6 SORL1 SOS2 SOX1 SOX14 SPAG11B SPAG6 SPANXB1 SPANXD SPANXN5 SPATA31A1 SPATA31A5 SPATA31C1 SPATA31D3 SPATA31D4 SPATA6L SPINDOC SPINK2 SPINK6 SPINK8 SPNS1 SPRR1A SPRR2E SPSB4 SRBD1 SRPX SRPX2 SRSF12 SSH3 SSTR3 SSTR5 ST6GALNAC3 STARD13 STEAP1 SULF1 SULT1A2 SULT1E1 SUMO4 SUSD4 SVBP SVIL SYCN SYNDIG1L SYNPR SYT11 SYT17 SYT6 SYT9 TAB2 TAF1L TAPBPL TAS2R46 TBC1D1 TBC1D10A TBC1D10C TBCEL TBL2 TCEAL8 TCHP TCN2 TDRD9 TDRP TEAD4 TEDC2 TEKT5 TENM4 TERB2 TERF2IP TESMIN TEX9 THBS4 THG1L THSD1 TIGIT TM9SF1 TMEM132E TMEM145 TMEM225 TMEM229A TMEM234 TMEM50B TMEM68 TMEM72 TMEM74 TMEM86A TMEM92 TMPRSS9 TNF TNPO3 TOB1 TP63 TPD52L1 TPPP TRAF4 TRIM15 TRIM33 TRIM42 TRIM45 TRIM49 TRIM49B TRIM49C TRIM49D1 TRIM63 TRIM64B TRO TSBP1 TSNARE1 TSPAN1 TSPY1 TSPY3 TSPY8 TTC39A TTC4 TYMP UBAP2L UBE2NL UBE2O UBE3D UCP3 UEVLD UGT1A10 UGT1A3 UGT1A4 UGT1A5 UGT1A6 UGT1A7 UGT1A8 UGT1A9 UGT2B28 ULBP1 ULBP3 ULK1 UNC119B UNC79 UNKL URM1 USB1 USE1 USF3 USH1G USP13 USP15 USP17L1 USP17L11 USP17L12 USP17L13 USP17L17 USP17L18 USP17L19 USP17L20 USP17L21 USP17L22 USP17L24 USP17L25 USP17L26 USP17L27 USP17L28 USP17L29 USP17L3 USP17L30 USP17L5 USP19 USP22 USP28 VAMP5 VASH2 VAV2 VAX1 VCF2 VCX2 VIM VIPR2 VPS33B VSIG1 VSIG2 WASF1 WASF3 WASHC4 WDR31 WDR35 WFIKKN1 WNT11 WNT7B WRAP73 XPC YPEL5 ZBTB37 ZBTB44 ZFP92 ZIM3 ZNF154 ZNF177 ZNF205 ZNF222 ZNF236 ZNF256 ZNF277 ZNF280D ZNF283 ZNF287 ZNF334 ZNF35 ZNF384 ZNF391 ZNF404 ZNF444 ZNF518B ZNF559-ZNF177 ZNF568 ZNF577 ZNF587 ZNF597 ZNF641 ZNF644 ZNF680 ZNF713 ZNF783 ZNF816 ZNF816-ZNF321P ZNF880 ZNF93 ZSCAN10 ZXDC
Column: Table_3.XLSX-Overlapped_genes-genes
Caption: and 105, 143, and 164 pri-miRNAs were selected from the three independent biological replicates (**Table S3**)  Overlapped host dependency factors screened from three independent biological replicates  Click here for additional data file

Genes (18): ADAR CBLB CD84 CDC42 CEACAM1 DOK2 HDAC7 IL4I1 LRP6 NFIL3 NRP1 PIM1 PRKCI SEMA3A SIRT2 SMAD3 SUMO4 TIGIT
Column: fcimb-09-00460.nxml--Gene
Caption: 1,183 host dependency genes were reported to contribute to immune tolerance. As shown in **Table 1**  The 23 screened host dependency genes of T. gondii contributing to immune toleranceADARBcl10Bcl2C1qaCBLBCD84CDC42CEACAM1DOK2FasHDAC7IL4I1LRP6NFIL3NRP1PIM1PRKCISEMA3ASh2b3SIRT2SMAD3SUMO4TIGIT

Genes (123): ACKR3 ACVR1 ACVR1C ACVR2A ADCY2 ADCY5 ADCY9 ANAPC11 ARHGAP22 ARHGAP4 ARHGAP9 ARHGEF1 ARHGEF37 ARIH2 ASB15 ASB8 BTC CBLB CBLL2 CDC42 CDC42BPA CHN2 CXCL9 EDNRB EPS8 ERAS FBXL19 FBXL4 FBXO21 FBXW2 FFAR2 FGF10 FLT3 FPR1 GNB2 GNRH2 GRM4 HBEGF HECTD1 HRH4 INHBC INPP5D INPPL1 INSL5 ITK KBTBD8 KCNJ3 KEAP1 KIRREL1 KLHL13 LNX1 LONRF1 LPCAT1 LZTFL1 NPY5R NRG1 OR1A2 OR1B1 OR1E1 OR2A7 OR2H1 OR2L8 OR2T1 OR4C12 OR4D1 OR4F17 OR4F21 OR4F5 OR4X1 OR51I1 OR52I1 OR56B4 OR5D16 OR5I1 OR5J2 OR5L2 OR5P3 OR8S1 OR9G4 P2RY13 PDGFA PGF PIK3CA PIK3CB PRKCI PTGDR2 RHOBTB1 RNF19B RNF34 RTP1 RUNX2 SMAD1 SMAD3 SMAD6 SMAD9 SOCS6 SOS2 SPSB4 SSTR3 SSTR5 STARD13 TAS2R46 TRIM63 UBE2O UBE3D UNC119B UNKL USP15 USP17L1 USP17L11 USP17L12 USP17L13 USP17L17 USP17L18 USP17L19 USP17L20 USP17L21 USP17L22 USP17L3 USP17L5 VIPR2 WASF1 WASF3
Column: Table_6.XLSX-string_MCL_clusters-protein_name
Caption: observed among the 428 HDFs, and seven protein–protein-interacting clusters were evident in the network (**Table S6**)  Detailed information about seven protein–protein-interacting clusters in the protein–protein interaction (PPI) network for 1,183 host dependency genes  Click here for additional data file

Paper: PMC6987080
